Gene lists read by software from the paper's tables and supplementary files (Rummagene). Names were converted to human gene symbols, whatever the organism studied; row order is not kept.

Genes (31): ABL1, ABL2, AMER1, AR, ATR, BLM, CASP8, CHD1L, DICER1, EGFR, ELK3, EP300, ERCC4, FANCA, FANCC, GATA2, GATA3, IDH1, IDH2, JAK3, MED13, MUTYH, MYO3A, MYO5B, NOTCH2, NOTCH3, PAX9, PTCH2, RUNX1, SMAD4, TP53
Column: AO-63-40730.nxml-Table_2-Gene; AO-63-40730-s1.xlsx-4-GermlineVariants-Unnamed_13

Genes (644): ABCB11, ABL1, ABL2, ABRAXAS1, ACD, ACTRT1, ACVR2A, ADGRA2, ADM, AIP, AKT1, AKT2, AKT3, ALK, AMER1, ANKRD26, APC, APOBEC3B, AR, ARAF, ARFRP1, ARHGEF12, ARID1A, ARID1B, ARID2, ARID5B, ARMC5, ASXL1, ATM, ATR, ATRX, AURKA, AURKB, AXIN1, AXIN2, BAG4, BAP1, BARD1, BCL10, BCL11A, BCL2, BCL2A1, BCL2L1, BCL2L2, BCL6, BCOR, BCR, BIRC2, BIRC7, BLM, BMPR1A, BPTF, BRAF, BRCA1, BRCA2, BRIP1, BTK, BUB1, BUB1B, BUB3, CAMTA1, CARD11, CASP8, CASR, CBFA2T3, CBL, CCN3, CCND1, CCND2, CCND3, CCNE1, CD79A, CD79B, CDC6, CDC73, CDH1, CDH10, CDH11, CDH2, CDH20, CDH5, CDK12, CDK4, CDK6, CDK8, CDKN1A, CDKN1B, CDKN1C, CDKN2A, CDKN2B, CDKN2C, CEBPA, CEBPE, CEP57, CHD1, CHD1L, CHEK1, CHEK2, CIB1, CIC, CKS1B, COL22A1, COL7A1, CPAP, CREBBP, CRKL, CSF3R, CTC1, CTCF, CTNNA1, CTNNB1, CTR9, CTRC, CXCR4, CYLD, DAXX, DCUN1D1, DDB2, DDR2, DDX11, DDX3X, DDX41, DGCR8, DHCR7, DICER1, DIRAS3, DIS3, DIS3L, DIS3L2, DKC1, DNAJC21, DNMT3A, DOCK8, DROSHA, DTX3L, DYRK1B, E2F3, EEF1A2, EGFR, EIF5A2, ELAC2, ELANE, ELK3, ELP1, EMSY, ENG, EP300, EP400, EPAS1, EPCAM, EPHA3, EPHA5, EPHA6, EPHA7, EPHB1, EPHB4, EPHB6, ERBB2, ERBB3, ERBB4, ERCC1, ERCC2, ERCC3, ERCC4, ERCC5, ERCC6, ERG, ESR1, ETV1, ETV4, ETV5, ETV6, EWSR1, EXO1, EXT1, EXT2, EZH2, FADD, FAH, FAN1, FANCA, FANCB, FANCC, FANCD2, FANCE, FANCF, FANCG, FANCI, FANCL, FANCM, FAS, FAT1, FBXO11, FBXW7, FEN1, FGF23, FGFR1, FGFR2, FGFR3, FGFR4, FH, FHIT, FLCN, FLT1, FLT3, FLT4, FMR1, FOXA1, FOXE1, FOXL2, FOXO1, FOXO3, FOXO4, FOXP1, FOXP4, G6PC1, GAB2, GABRG1, GALNT12, GALNT3, GATA1, GATA2, GATA3, GATA6, GBA1, GDNF, GJB2, GLA, GLI3, GNA11, GNAQ, GNAS, GPC3, GPC4, GPC5, GPR161, GRB2, GRB7, GREM1, GRID1, GUCY1A2, H3-3A, H3C2, HABP2, HAX1, HFE, HMBS, HMGA2, HNF1A, HOXA3, HOXB13, HRAS, HSP90AA1, HSP90AB1, ID1, IDH1, IDH2, IGF1R, IGF2, IGF2R, IKBKE, IKZF1, IKZF3, IL7R, INHBA, INSR, IRF4, IRS2, ITK, JAK1, JAK2, JAK3, JMJD1C, JUN, KAT6B, KCNQ1, KDM3B, KDM5A, KDM5C, KDM6A, KDR, KEAP1, KIF1B, KISS1R, KIT, KITLG, KLF6, KLLN, KMT2A, KMT2C, KMT2D, KRAS, KRT17, L2HGDH, LCK, LEF1, LEMD3, LGALS7, LIG4, LMO1, LRIG3, LTK, LZTR1, MAD2L2, MAF, MAFA, MAFB, MAP2K1, MAP2K2, MAP2K4, MAP2K5, MAP2K6, MAP2K7, MAP3K1, MAP3K11, MAP3K12, MAP3K13, MAP3K14, MAP3K2, MAP3K3, MAP3K4, MAP3K5, MAP3K6, MAP3K7, MAP3K8, MAP3K9, MAP4K3, MAP4K4, MAPK1, MAPK10, MAPK7, MAPK8, MAPK9, MAX, MBD4, MC1R, MCL1, MDH2, MDM2, MDM4, MED12, MED12L, MED13, MED29, MEN1, MET, MINPP1, MITF, MLH1, MLH3, MN1, MPL, MRAS, MRE11, MSH2, MSH3, MSH5, MSH6, MSR1, MST1, MTAP, MTDH, MTOR, MUC1, MUC5B, MUTYH, MYB, MYC, MYCL, MYCN, MYD88, MYO3A, MYO5B, MYOC, NAF1, NBN, NCOA2, NCOA3, NDRG1, NDUFA13, NF1, NF2, NFE2L2, NFIX, NGFR, NHP2, NKX2-1, NOP10, NOTCH1, NOTCH2, NOTCH3, NOTCH4, NPM1, NR4A3, NRAS, NSD1, NSD3, NTHL1, NTRK1, NTRK2, NTRK3, NYNRIN, OGG1, OR5L1, PAK1, PAK3, PALB2, PARN, PARP10, PAX3, PAX5, PAX6, PAX7, PAX9, PBRM1, PDGFRA, PDGFRB, PHF6, PHGDH, PHLPP2, PHOX2B, PIK3C3, PIK3CA, PIK3CG, PIK3R1, PIK3R2, PINK1, PLCG1, PML, PMS1, PMS2, POLA1, POLD1, POLE, POLH, POLQ, PORCN, POT1, POU1F1, PPM1D, PPP1CB, PPP2R1A, PRDM1, PRDM9, PREX2, PRF1, PRG4, PRKAR1A, PRKCG, PRKCI, PRKN, PRSS1, PTCH1, PTCH2, PTEN, PTK6, PTP4A1, PTP4A3, PTPN11, PTPN12, PTPN13, PTPRJ, RAB23, RAB25, RABL3, RAC1, RAD50, RAD51, RAD51B, RAD51C, RAD51D, RAD54L, RAF1, RARA, RASA1, RB1, RCC2, RECQL, RECQL4, REG4, REST, RET, RFWD3, RHBDF2, RICTOR, RING1, RINT1, RIT1, RNASEL, RNF43, ROBO1, ROBO2, ROS1, RPL11, RPL15, RPL23, RPL26, RPL27, RPL31, RPL35A, RPL36, RPL5, RPS10, RPS15, RPS19, RPS24, RPS26, RPS27, RPS27A, RPS28, RPS29, RPS6KB1, RPS7, RPTOR, RRAS2, RRM2B, RSPO2, RSPO3, RTEL1, RUNX1, SAMD9, SAMD9L, SASH1, SBDS, SCG5, SDHA, SDHAF2, SDHB, SDHC, SDHD, SEC23B, SEMA4A, SERPINA1, SETBP1, SETD2, SETMAR, SF3B1, SFTPA1, SFTPA2, SH2B3, SH2D1A, SHC1, SHOC2, SIX1, SKP2, SLC25A13, SLC26A3, SLC5A5, SLIT2, SLX4, SMAD2, SMAD3, SMAD4, SMAD9, SMARCA2, SMARCA4, SMARCB1, SMARCE1, SMO, SMURF1, SOCS1, SOS1, SOS2, SOX10, SOX2, SOX9, SPINK1, SPOP, SPRED1, SPRTN, SQSTM1, SRC, SRGAP1, SRP72, SRRM2, SRSF2, SRY, STAT3, STK11, STN1, STX11, STXBP2, SUFU, SYK, TBX22, TBX3, TBXT, TCF7L2, TERF2IP, TERT, TET2, TFAP2A, TFE3, TG, TGFBR1, TGFBR2, TINF2, TMC6, TMC8, TMEM127, TMPRSS2, TNFAIP3, TNFRSF11A, TOP1, TP53, TP63, TP73, TRAF2, TRIM24, TRIM28, TRIM37, TRIP13, TSC1, TSC2, TSHR, TSR2, TYK2, U2AF1, UBE2T, UNC13D, UROD, USP9X, VANGL1, VDR, VEGFA, VHL, WAS, WIF1, WRAP53, WRN, WSB1, WT1, XPA, XPC, XPO1, XRCC2, XRCC3, YAP1, YWHAB, YWHAQ, YWHAZ, ZBTB16, ZNF217, ZRSR2
Column: AO-63-40730-s1.xlsx-1-GenesInPanels-ensembl_gene_id

Genes (647): ABCB11, ABL1, ABL2, ABRAXAS1, ACD, ACTRT1, ACVR2A, ADGRA2, ADM, AIP, AKT1, AKT2, AKT3, ALK, AMER1, ANKRD26, APC, APOBEC3B, AR, ARAF, ARFRP1, ARHGEF12, ARID1A, ARID1B, ARID2, ARID5B, ARMC5, ASXL1, ATM, ATR, ATRX, AURKA, AURKB, AXIN1, AXIN2, BAG4, BAP1, BARD1, BCL10, BCL11A, BCL2, BCL2A1, BCL2L1, BCL2L2, BCL6, BCOR, BCR, BIRC2, BIRC7, BLM, BMPR1A, BPTF, BRAF, BRCA1, BRCA2, BRIP1, BTK, BUB1, BUB1B, BUB3, CAMTA1, CARD11, CASP8, CASR, CBFA2T3, CBL, CCN3, CCND1, CCND2, CCND3, CCNE1, CD79A, CD79B, CDC6, CDC73, CDH1, CDH10, CDH11, CDH2, CDH20, CDH5, CDK12, CDK4, CDK6, CDK8, CDKN1A, CDKN1B, CDKN1C, CDKN2A, CDKN2B, CDKN2C, CEBPA, CEBPE, CEP57, CHD1, CHD1L, CHEK1, CHEK2, CIB1, CIC, CKS1B, COL22A1, COL7A1, CPAP, CREBBP, CRKL, CSF3R, CTC1, CTCF, CTNNA1, CTNNB1, CTR9, CTRC, CXCR4, CYLD, DAXX, DCUN1D1, DDB2, DDR2, DDX11, DDX3X, DDX41, DGCR8, DHCR7, DICER1, DIRAS3, DIS3, DIS3L, DIS3L2, DKC1, DNAJC21, DNMT3A, DOCK8, DROSHA, DTX3L, DYRK1B, E2F3, EEF1A2, EGFR, EIF5A2, ELAC2, ELANE, ELK3, ELP1, EMSY, ENG, EP300, EP400, EPAS1, EPCAM, EPHA3, EPHA5, EPHA6, EPHA7, EPHB1, EPHB4, EPHB6, ERBB2, ERBB3, ERBB4, ERCC1, ERCC2, ERCC3, ERCC4, ERCC5, ERCC6, ERG, ESR1, ETV1, ETV4, ETV5, ETV6, EWSR1, EXO1, EXT1, EXT2, EZH2, FADD, FAH, FAN1, FANCA, FANCB, FANCC, FANCD2, FANCE, FANCF, FANCG, FANCI, FANCL, FANCM, FAS, FAT1, FBXO11, FBXW7, FEN1, FGF23, FGFR1, FGFR2, FGFR3, FGFR4, FH, FHIT, FLCN, FLT1, FLT3, FLT4, FMR1, FOXA1, FOXE1, FOXL2, FOXO1, FOXO3, FOXO4, FOXP1, FOXP4, G6PC1, GAB2, GABRG1, GALNT12, GALNT3, GATA1, GATA2, GATA3, GATA6, GBA1, GDNF, GJB2, GLA, GLI3, GNA11, GNAQ, GNAS, GPC3, GPC4, GPC5, GPR161, GRB2, GRB7, GREM1, GRID1, GUCY1A2, H3-3A, H3C2, HABP2, HAX1, HFE, HMBS, HMGA2, HNF1A, HNF1B, HOXA3, HOXB13, HRAS, HSP90AA1, HSP90AB1, ID1, IDH1, IDH2, IGF1R, IGF2, IGF2R, IKBKE, IKZF1, IKZF3, IL7R, INHBA, INSR, IRF4, IRS2, ITK, JAK1, JAK2, JAK3, JMJD1C, JUN, KAT6B, KCNQ1, KDM3B, KDM5A, KDM5C, KDM6A, KDR, KEAP1, KIF1B, KISS1R, KIT, KITLG, KLF6, KLLN, KMT2A, KMT2C, KMT2D, KRAS, KRT17, L2HGDH, LCK, LEF1, LEMD3, LGALS7, LIG4, LMO1, LRIG3, LTK, LZTR1, MAD2L2, MAF, MAFA, MAFB, MAP2K1, MAP2K2, MAP2K4, MAP2K5, MAP2K6, MAP2K7, MAP3K1, MAP3K11, MAP3K12, MAP3K13, MAP3K14, MAP3K2, MAP3K3, MAP3K4, MAP3K5, MAP3K6, MAP3K7, MAP3K8, MAP3K9, MAP4K3, MAP4K4, MAPK1, MAPK10, MAPK7, MAPK8, MAPK9, MAX, MBD4, MC1R, MCL1, MDH2, MDM2, MDM4, MED12, MED12L, MED13, MED29, MEN1, MET, MINPP1, MITF, MLH1, MLH3, MN1, MPL, MRAS, MRE11, MSH2, MSH3, MSH5, MSH6, MSR1, MST1, MTAP, MTDH, MTOR, MUC1, MUC5B, MUTYH, MYB, MYC, MYCL, MYCN, MYD88, MYO3A, MYO5B, MYOC, NAF1, NBN, NCOA2, NCOA3, NCOA4, NDRG1, NDUFA13, NF1, NF2, NFE2L2, NFIX, NGFR, NHP2, NKX2-1, NOP10, NOTCH1, NOTCH2, NOTCH3, NOTCH4, NPM1, NR4A3, NRAS, NSD1, NSD3, NTHL1, NTRK1, NTRK2, NTRK3, NYNRIN, OGG1, OR5L1, PAK1, PAK3, PALB2, PARN, PARP10, PAX3, PAX5, PAX6, PAX7, PAX9, PBRM1, PDGFRA, PDGFRB, PHF6, PHGDH, PHLPP2, PHOX2B, PIK3C3, PIK3CA, PIK3CG, PIK3R1, PIK3R2, PINK1, PLCG1, PML, PMS1, PMS2, POLA1, POLD1, POLE, POLH, POLQ, PORCN, POT1, POU1F1, PPM1D, PPP1CB, PPP2R1A, PRDM1, PRDM9, PREX2, PRF1, PRG4, PRKAR1A, PRKCG, PRKCI, PRKN, PRSS1, PTCH1, PTCH2, PTEN, PTK6, PTP4A1, PTP4A3, PTPN11, PTPN12, PTPN13, PTPRJ, RAB23, RAB25, RABL3, RAC1, RAD50, RAD51, RAD51B, RAD51C, RAD51D, RAD54L, RAF1, RARA, RASA1, RB1, RCC2, RECQL, RECQL4, REG4, REST, RET, RFWD3, RHBDF2, RICTOR, RING1, RINT1, RIT1, RNASEL, RNF43, ROBO1, ROBO2, ROS1, RPL11, RPL15, RPL23, RPL26, RPL27, RPL31, RPL35A, RPL36, RPL5, RPS10, RPS15, RPS17, RPS19, RPS24, RPS26, RPS27, RPS27A, RPS28, RPS29, RPS6KB1, RPS7, RPTOR, RRAS2, RRM2B, RSPO2, RSPO3, RTEL1, RUNX1, SAMD9, SAMD9L, SASH1, SBDS, SCG5, SDHA, SDHAF2, SDHB, SDHC, SDHD, SEC23B, SEMA4A, SERPINA1, SETBP1, SETD2, SETMAR, SF3B1, SFTPA1, SFTPA2, SH2B3, SH2D1A, SHC1, SHOC2, SIX1, SKP2, SLC25A13, SLC26A3, SLC5A5, SLIT2, SLX4, SMAD2, SMAD3, SMAD4, SMAD9, SMARCA2, SMARCA4, SMARCB1, SMARCE1, SMO, SMURF1, SOCS1, SOS1, SOS2, SOX10, SOX2, SOX9, SPINK1, SPOP, SPRED1, SPRTN, SQSTM1, SRC, SRGAP1, SRP72, SRRM2, SRSF2, SRY, STAT3, STK11, STN1, STX11, STXBP2, SUFU, SYK, TBX22, TBX3, TBXT, TCF7L2, TERF2IP, TERT, TET2, TFAP2A, TFE3, TG, TGFBR1, TGFBR2, TINF2, TMC6, TMC8, TMEM127, TMPRSS2, TNFAIP3, TNFRSF11A, TOP1, TP53, TP63, TP73, TRAF2, TRIM24, TRIM28, TRIM37, TRIP13, TSC1, TSC2, TSHR, TSR2, TYK2, U2AF1, UBE2T, UNC13D, UROD, USP9X, VANGL1, VDR, VEGFA, VHL, WAS, WIF1, WRAP53, WRN, WSB1, WT1, XPA, XPC, XPO1, XRCC2, XRCC3, YAP1, YWHAB, YWHAQ, YWHAZ, ZBTB16, ZNF217, ZRSR2
Column: AO-63-40730-s1.xlsx-1-GenesInPanels-hgnc_symbol

Genes (365): ABL1, ABL2, ACVR2A, ADGRA2, AKT1, AKT2, AKT3, ALK, AMER1, APC, AR, ARAF, ARFRP1, ARID1A, ARID1B, ARID2, ASXL1, ATM, ATR, ATRX, AURKA, AURKB, AXIN1, BAG4, BAP1, BCL11A, BCL2, BCL2A1, BCL2L1, BCL2L2, BCL6, BCOR, BIRC2, BIRC7, BLM, BPTF, BRAF, BRCA1, BRCA2, BRIP1, BUB1B, CARD11, CASP8, CBL, CCN3, CCND1, CCND2, CCND3, CCNE1, CD79A, CD79B, CDC6, CDC73, CDH1, CDH2, CDH20, CDH5, CDK12, CDK4, CDK6, CDK8, CDKN1B, CDKN2A, CDKN2B, CDKN2C, CEBPA, CHD1, CHD1L, CHEK1, CHEK2, CIC, CKS1B, COL22A1, CREBBP, CRKL, CTCF, CTNNB1, DAXX, DCUN1D1, DDR2, DDX11, DDX3X, DICER1, DNMT3A, DYRK1B, E2F3, EEF1A2, EGFR, EIF5A2, ELK3, EMSY, EP300, EP400, EPHA3, EPHA5, EPHA6, EPHA7, EPHB1, EPHB4, EPHB6, ERBB2, ERBB3, ERBB4, ERCC2, ERCC3, ERCC4, ERCC5, ESR1, ETV1, ETV4, ETV5, ETV6, EWSR1, EZH2, FADD, FANCA, FANCC, FANCD2, FANCE, FANCF, FANCG, FAS, FBXO11, FBXW7, FGFR1, FGFR2, FGFR3, FGFR4, FH, FLT1, FLT3, FLT4, FOXA1, FOXL2, FOXO1, FOXP4, GAB2, GABRG1, GATA1, GATA2, GATA3, GATA6, GNA11, GNAQ, GNAS, GPC5, GRB2, GRB7, GRID1, GUCY1A2, H3-3A, H3C2, HMGA2, HNF1A, HOXA3, HRAS, HSP90AA1, HSP90AB1, ID1, IDH1, IDH2, IGF1R, IGF2R, IKBKE, IL7R, INHBA, INSR, IRS2, JAK1, JAK2, JAK3, JUN, KAT6B, KDM5A, KDM5C, KDM6A, KDR, KEAP1, KIT, KMT2A, KMT2C, KMT2D, KRAS, LGALS7, LTK, MAFA, MAP2K1, MAP2K2, MAP2K4, MAP2K5, MAP2K6, MAP2K7, MAP3K1, MAP3K11, MAP3K12, MAP3K13, MAP3K14, MAP3K2, MAP3K3, MAP3K4, MAP3K5, MAP3K6, MAP3K7, MAP3K8, MAP3K9, MAP4K3, MAP4K4, MAPK1, MAPK10, MAPK7, MAPK8, MAPK9, MCL1, MDM2, MDM4, MED12, MED12L, MED13, MED29, MEN1, MET, MITF, MLH1, MPL, MRAS, MRE11, MSH2, MSH6, MST1, MTDH, MTOR, MUTYH, MYB, MYC, MYCL, MYCN, MYD88, MYO3A, MYO5B, MYOC, NBN, NCOA2, NCOA3, NF1, NF2, NFE2L2, NGFR, NKX2-1, NOTCH1, NOTCH2, NOTCH3, NOTCH4, NPM1, NRAS, NSD3, NTRK1, NTRK2, NTRK3, OR5L1, PAK1, PAK3, PALB2, PARP10, PAX5, PAX9, PBRM1, PDGFRA, PDGFRB, PHF6, PHGDH, PHLPP2, PIK3C3, PIK3CA, PIK3CG, PIK3R1, PIK3R2, PLCG1, POU1F1, PPM1D, PPP2R1A, PRDM1, PRDM9, PREX2, PRG4, PRKCG, PRKCI, PTCH1, PTCH2, PTEN, PTK6, PTP4A1, PTP4A3, PTPN11, RAB23, RAB25, RAC1, RAF1, RARA, RB1, REG4, RET, RICTOR, RNF43, ROBO1, ROBO2, ROS1, RPS6KB1, RPTOR, RRM2B, RSPO2, RSPO3, RUNX1, SETD2, SF3B1, SFTPA1, SHC1, SKP2, SLIT2, SMAD2, SMAD3, SMAD4, SMARCA4, SMARCB1, SMO, SMURF1, SOCS1, SOX10, SOX2, SOX9, SPOP, SRC, SRSF2, STAT3, STK11, SUFU, TBX22, TBX3, TERT, TET2, TGFBR2, TMPRSS2, TNFAIP3, TOP1, TP53, TP63, TP73, TRAF2, TSC1, TSC2, TSHR, U2AF1, USP9X, VEGFA, VHL, WSB1, WT1, XPA, XPC, XPO1, YAP1, YWHAB, YWHAQ, YWHAZ, ZNF217, ZRSR2
Column: AO-63-40730-s1.xlsx-1-GenesInPanels-hgnc_id

Genes (19): ABL1, ABL2, AR, ATR, BLM, CASP8, CHD1L, EGFR, EP300, ERCC4, GATA2, GATA3, IDH1, JAK3, MED13, MYO5B, NOTCH2, NOTCH3, PAX9
Column: AO-63-40730-s1.xlsx-2-Patient_and_tumour_char-Unnamed_5

Genes (7): DICER1, FANCA, FANCC, MUTYH, MYO3A, MYO5B, TP53
Column: AO-63-40730-s1.xlsx-2-Patient_and_tumour_char-Unnamed_6

Genes (39): ABL1, AKT2, ATM, ATR, ATRX, BCOR, BRCA2, CDKN2C, CHD1L, COL22A1, CTNNB1, DICER1, FANCA, FBXW7, FGFR4, GNAS, IGF1R, KMT2D, MAP2K2, MED13, MTOR, MYO3A, MYO5B, NF1, NOTCH3, NRAS, NSD3, PIK3CA, PREX2, PTPN11, RB1, ROS1, RSPO2, SETD2, SMARCB1, STK11, TGFBR2, TP53, USP9X
Column: AO-63-40730-s1.xlsx-3-Somatic_variants-Hugo_Symbol

Paper: PMC11332449
